Gene lists read by software from the paper's tables and supplementary files (Rummagene). Names were converted to human gene symbols, whatever the organism studied; row order is not kept.

Genes (12): BMP2 BMP4 CDH1 CDKN1A DUSP10 EIF3H GATA3 LAMA5 MYC POLD3 SHROOM2 SMAD7
Column: genes-05-00270.nxml--Nearest_Gene_s
Caption: CRC GWAS in 2007, 18 CRC susceptibility loci have been identified in European populations (**Table 2**)  Loci identified as associated with colorectal cancer through genome-wide association studies and meta-analysesDUSP10TERC, MYNNCDKN1AEIF3HMYCGATA3POLD3FLJ45803DIP2B, ATF1BMP4SCG5, GREM1CDH1SMAD7RHPN2, GPATCH1BMP2LAMA5SHROOM2

Paper: PMC4094933
